Source: Rummagene, which extracts columns of genes from supplementary tables. Genes are given as human symbols even where the study used another organism, and not in the table's order.

Genes (77): ABCA4 AFP ALOX15 BMP10 CABP7 CDH20 CDH5 CDX2 CLDN1 COL2A1 COLEC10 CPLX2 CXCL5 DMBX1 DNMT3B DRD4 ELAVL3 EN1 EOMES ESM1 FCN3 FOXA1 FOXA2 FOXF1 FOXP2 GATA4 GATA6 HAND1 HAND2 HESX1 HEY1 HHEX HNF1B HNF4A HOPX IDO1 IL6ST KLF5 LCK LEFTY1 LEFTY2 LMX1A MAP2 MYO3B NANOG NKX2-5 NODAL NOS2 NR2F2 NSG2 ODAM OLFM3 PAPLN PAX3 PAX6 PDGFRA PHOX2B PLVAP POU3F3 POU4F1 POU5F1 PRDM1 PRKCA RGS4 RXRG SDC2 SNAI2 SOX1 SOX17 SOX2 SST TBX3 TM4SF1 TRIM22 TRPM8 WNT1 ZBTB16
Column: SCT3-6-1533-s003.docx-0-Gene
Caption: Supporting Information Table S1  Click here for additional data file

Genes (5): CCN2 CTNNB1 SHC1 TNFRSF12A VEGFB
Column: SCT3-6-1533.nxml--Protein
Caption: our RNA‐seq data set have been reported to play a role in angiogenesis (Table **3**)  RF/6A‐secreted factors of interestCTGFCTNNB1SHC1TWEAKRVEGFB

Paper: PMC5689757
